Paper: PMC9735269
Source: Rummagene, which extracts columns of genes from supplementary tables. Genes are given as human symbols even where the study used another organism, and not in the table's order.

Column: mmc25.xlsx-Supplementary_Table_S16-Unnamed_9; mmc26.xlsx-Supplementary_Table_S17-Unnamed_3
Caption: Supplementary data 25
Genes (5): EGF F11R CRYGC CD48 CHDH

Column: mmc29.xlsx-Supplementary_Table_S20-Supplementary_Table_S20_List_of_CellChat_pathways_cited_in_the_main_text_and_figures
Caption: Supplementary data 29
Genes (16): CHDH CRYGC EGF FN1 CD22 THBS1 SELL F11R SELPLG IL2 MIF CD48 PECAM1 APP CD200 PTPRC

Column: mmc23.xlsx-Supplementary_Table_S14-Unnamed_22; mmc24.xlsx-Supplementary_Table_S15-Unnamed_10
Caption: Supplementary data 23
Genes (11): CD22 SELL SELPLG CRYGC PTPRC EGF CD200 PECAM1 CHDH MIF CD48

Column: mmc30.xlsx-Supplementary_Table_S21-Unnamed_5
Caption: Supplementary data 30
Genes (551): IL1B LY6G6D CD84 PORCN IL17D NREP SERPING1 IL6R CD300LF IGLL1 SPMIP3 SSBP4 IKZF1 HERC6 ADAMTS2 KLK1 UBALD2 TTPA CLEC6A PARP14 EGR3 C16orf54 CIITA LYZ MSN LAPTM5 MS4A6E GBP6 SMIM22 C1QTNF4 C11orf96 IFI16 BACE2 CYP1B1 ISG20 INAVA CIART THEMIS2 TRIM59 LILRA6 PCSK4 ANKRD9 PCSK6 MAP1LC3A POU2AF1 HSP90B1 SLFN12 CD53 NFIL3 JCHAIN PIGA SLAMF7 CCR5 MYCL H2AJ CCDC85B SERPINB4 PER2 RSAD2 VCAM1 NAA38 FBXW4 TNFRSF19 IL16 IL21R AP1S2 APLP1 FCGR2C ADAMTS1 CYFIP2 TMEM158 FYB1 DNASE1L3 GPCPD1 CNTFR BSND RASSF2 DOCK10 DOCK11 VAV1 HLA-DMB APOL4 TLR9 SLC2A4 PLAC8 FGR SPIB SYK TFR2 LY86 ELF4 MTCL3 ZBP1 FAM171A2 LYSMD3 GUCY2C CTSS IFIT2 CASP1 SAMSN1 PRDM1 CD8B CYSRT1 CD52 CXCL13 PTPN22 ICOS FZD10 DTX3L SAMD9L PDIA4 CCL7 INPP4B ITGB2 GADD45A CORO1A CCL8 MS4A1 PPP1R16B MYO1G LILRA2 UNC93A SMIM5 CRABP1 MPEG1 TNFSF8 ALDH1L1 HCK SFRP2 NFKBIE HLA-DRB5 GBP5 OASL DBP E2F2 CD8B2 GIMAP4 APOL1 CLEC7A C5AR1 ETS1 RASAL3 NR2F6 GTPBP6 MSRB2 STK10 RFTN1 PTPRC GADD45B KLRB1 RIN1 TFAP4 CD3E KLRG2 CYBB SLC16A11 C3 CLEC4C BTK CYP4F3 TENT5A RAC2 PYHIN1 GPR183 SLC36A4 FCRLA ME1 IL2RB GNGT2 KCNJ8 CD48 LY75-CD302 CASTOR1 SDK2 AKNA BFSP1 BTLA TEF RGS9 UCMA LCP2 AMTN NAPSA DUSP5 CD4 SELPLG PIK3R5 FCGR2A C1QTNF2 HSPB7 MGAT5 GIMAP1 CSF3R F5 VIL1 ZSWIM5 LOX MCM6 FOXO6 CARD16 BAZ1A LILRB5 GPR137B NMRK1 CD79B HLA-DOB GBP2 AQP2 GPRIN3 KRT80 MAP4K1 RHOF C1orf115 ARL3 NALF2 GIMAP7 PHETA1 MDK ZBTB7C CDKN1A INO80B CD19 DPY19L1 C3orf52 SRGN C2 MS4A6A CMPK2 DOCK2 TRAF1 CD86 CD2 CLEC4A SULT1E1 PSME2 FOSB CXCR5 HLA-E CYP46A1 ADRB1 LPXN FCHO1 KLRK1 ZNF205 LRP3 POU2F2 TNFRSF14 RASL10A SPHK2 GAL3ST3 TNFAIP3 PM20D1 IFIT1B CITED4 OAS1 SLC20A1 SLC15A3 LY6D GPR171 RNF213 ITGAX SLA HLA-DRB1 TCF7 PLEKHG5 NHLRC1 TACSTD2 OSBP2 KLK2 PLEK GZMK BBC3 IRAG2 SIGLEC1 NUPR2 GPX2 CARD11 FCGR3A ASCL3 LY9 ITGB7 CFAP20DC PPP1R3C IL7R SLFN12L ARC PARVG ZC3H12D PRR5L CYS1 IRF4 CFD LILRB1 FILIP1L CD300C NR1I2 CCR7 ATP6V1C2 DHTKD1 LAT P2RX3 HSPA5 COQ10B CD36 ARHGAP45 GIMAP1-GIMAP5 PLA2G3 STX11 FCGR3B SLC39A14 GBP4 AIFM3 FPR3 EFNB1 PRKCB INHA TNFRSF1B RHBDL2 LCK C3orf70 LILRA1 TSKU KLK3 CCL23 APOC1 AIM2 FMNL1 RUNX3 DDAH2 THY1 RBM24 STK32C ITGA4 LOC102724971 UNC13D PRCP MAGIX TMEM151A CIRBP PPARG DCK FCMR SACK1F PDCD1 SPCS3 LY75 KLF4 ARHGAP25 OPLAH EVI2A UBE2L6 MAPK4 TCAP TRIM5 NGEF GPR37L1 LILRB2 DACT2 HMGCS2 CD180 B4GALNT2 OGN CD72 BCL2A1 LILRA4 ARHGAP30 IRS2 SLC38A1 TMEM154 TIGIT TNFSF13 ZNF34 PLXNC1 PER3 TMEM191B SOWAHD SELL CD8A FMOD CXCL9 POU2AF3 FOXI2 ARHGDIB SIX5 SNTA1 NR4A2 DDIT3 PVR MMP3 CPXM1 MKI67 NLRC5 IGLL5 LILRB3 FGFBP3 GLIPR1 GIMAP6 IRGM SCNN1G LILRA5 NSUN7 SLAMF8 CD83 NAT8 CLEC9A LTBP1 APBB1IP TNFRSF13B DNAH10 SERPINB3 FCGR2B ADGRE1 ABCC3 SNX21 REL C7 ICAM2 UBD PRKG1 DRC4 TMED5 CXCR4 CLEC2D CREM RAB17 LTB UBALD1 GLIPR2 ACAP1 CSF2RB CD22 IFI44 ARHGAP15 ACY3 DAPL1 MFAP4 PAQR7 TMEM37 FGL2 GIMAP5 TNFAIP6 KCNAB2 RPP25L CD274 FJX1 KIFC2 RNF39 GALNT5 GNAS FCRL5 LRRN1 CPEB4 HVCN1 B4GALT5 APOL3 SEL1L3 EFNA4 YBX2 PCED1B CCL15 ADAMTS10 CLCNKA SNCA SASH3 CCDC88A SULT1C3 PAOX SPTSSB RINL MS4A4E ITGAL GDF15 ADAMTS17 WDFY4 GNG4 FRMD3 SPN TMEM191C LAG3 LAX1 PCLAF LMOD3 TTLL2 CD3G UCP3 NRTN MS4A4A TOP2A ISM2 AMD1 GRAP2 ST6GAL1 MARCHF1 PHF11 HCLS1 BMAL1 DCLK1 SLPI EMID1 S1PR1 IL2RG TAC1 PRG2 TIMP3 MYO1F CEP170 DNAJB9 GIMAP8 SLFN5 FN3K CDR2 NR4A3 CXCR6 PIK3CD NKG7 FCGR1A SERPINA3 DMRT2 CCDC3 NCKAP1L RPL23A HCN2 CCHCR1 CXCL10 APOL2 CD3D CCDC92B CD37 CD79A KIAA0408 FAM111A ANKRD44 PLBD1 TLR8 MIEF2 CXCR3 CIMAP1D BLK KIF11 MYO5A P2RY10 SEMA3B GPR18 TNFRSF13C MIEN1 CD38 CD28 CLCNKB OAS3 PLK3 CLEC12A

Column: mmc30.xlsx-Supplementary_Table_S21-Unnamed_6
Caption: Supplementary data 30
Genes (550): ISM2 LILRA4 GNAS DMRT2 RSAD2 HSPB7 FN3K CD38 PIK3CD STX11 CYP1B1 CLEC9A DHTKD1 PCSK4 NUPR2 GBP6 INHA CXCR6 GRAP2 DNASE1L3 DACT2 CCHCR1 FGR EVI2A CXCL9 CD53 CITED4 NRTN FCGR3A PAQR7 AQP2 POU2AF3 AMD1 FRMD3 BLK BACE2 EMID1 SIX5 KLK1 ADAMTS2 MS4A6A TOP2A MS4A4A LILRA1 CLEC4A APBB1IP SPCS3 E2F2 SASH3 IL17D OAS1 CTSS TNFSF8 SLC36A4 SLFN5 PLEKHG5 LY6D PER2 CD8B MS4A4E APOL2 APLP1 RNF39 LRP3 TTLL2 CYSRT1 TTPA PLAC8 SACK1F ADRB1 ITGB2 ZBP1 GPRIN3 MAGIX SOWAHD CIRBP DPY19L1 IL16 IL1B PLK3 LCP2 FAM171A2 EFNB1 PSME2 RHBDL2 TNFRSF13B PYHIN1 CLEC6A DTX3L MYO1F CORO1A RUNX3 RAC2 HLA-DRB1 KLRG2 F5 SRGN ARHGDIB RASAL3 CCDC85B FJX1 C3orf70 TENT5A THEMIS2 UBE2L6 CFAP20DC ICAM2 PLA2G3 SLC2A4 ANKRD44 PHETA1 ST6GAL1 RIN1 CD3G CXCL10 FCHO1 GIMAP5 PIGA CREM NLRC5 ISG20 CPEB4 LYZ ARHGAP30 CIMAP1D BMAL1 CYP4F3 CIART ARC SLPI PRDM1 NHLRC1 RFTN1 CXCR5 DNAH10 SLC39A14 GNG4 AMTN HLA-DOB FOXI2 SYK TMEM154 CDR2 IL7R LPXN SAMSN1 CD83 C3 UBALD2 FMOD RINL PCED1B FCGR2B NAA38 TSKU TMEM158 LY86 LOC122455342 FBXW4 MYCL LILRA5 CNTFR VCAM1 GIMAP6 LYSMD3 MYO1G CD79A ACY3 ICOS CIITA PARP14 GPR171 BCL2A1 TIGIT RASSF2 MAP1LC3A CRABP1 C2 SNTA1 GLIPR2 PPARG CXCL13 TMEM191B ACAP1 WDFY4 SDK2 CARD16 TFR2 NSUN7 NMRK1 CD37 C1orf115 LTBP1 CD19 PRKCB CD22 GAL3ST3 LILRA6 CYP46A1 NREP TMEM37 CD8A S1PR1 CARD11 TCAP SULT1C3 HCN2 FPR3 ME1 GTPBP6 FCRLA CLEC4C OPLAH SERPING1 UNC93A BSND IL21R HSP90B1 ALDH1L1 SSBP4 LOX APOL3 HLA-DRB5 SFRP2 GPR37L1 KIFC2 NALF2 LILRB1 NR4A2 LAPTM5 RHOF GIMAP8 MTCL3 PRKG1 ATP6V1C2 SPTSSB CD72 CD2 MIEF2 RNF213 LAX1 SNX21 MCM6 CCL23 FCRL5 CYS1 ZBTB7C ARHGAP15 KCNJ8 PER3 CD86 DCK PLXNC1 FOSB GPCPD1 NFIL3 IFI16 HCLS1 SELPLG C1QTNF4 MYO5A HSPA5 NR1I2 SPHK2 GPR183 FYB1 ASCL3 CD52 UNC13D ITGAL LILRB2 ZNF205 FGL2 PPP1R3C DDAH2 KCNAB2 GDF15 TMED5 OAS3 OSBP2 PTPN22 PDIA4 IGLL1 CLCNKB GIMAP1 CFD NAT8 ADGRE1 FAM111A DDIT3 YBX2 GNGT2 EFNA4 DBP FMNL1 TRIM5 TIMP3 STK10 HERC6 SLFN12 FOXO6 GPR18 SPN CLEC12A LAT CD8B2 CD3D IL2RG POU2AF1 NKG7 C11orf96 FCMR RASL10A LMOD3 CCR5 FILIP1L MKI67 NFKBIE GPR137B APOL1 CMPK2 SEL1L3 IRAG2 GADD45A PRR5L TMEM151A SIGLEC1 EGR3 DOCK10 SLC38A1 CCDC3 SELL ITGAX MSN CYBB KLF4 CD274 CD48 PLEK JCHAIN CD180 SLA SAMD9L GADD45B IKZF1 CEP170 SCNN1G ZNF34 ADAMTS17 LILRB5 IFI44 C1QTNF2 KIAA0408 APOL4 MPEG1 CD28 P2RX3 PDCD1 PVR FCGR3B TLR9 BTLA RAB17 MIEN1 GBP5 UCMA CSF3R IRS2 B4GALT5 SMIM5 TNFSF13 KLK2 CDKN1A TCF7 MGAT5 OASL BTK TFAP4 MS4A1 IFIT2 ZC3H12D TLR8 STK32C HLA-E FGFBP3 PRCP AKNA OGN TRAF1 ETS1 KLK3 SLAMF8 SLC16A11 IFIT1B GIMAP7 SNCA VIL1 DOCK11 CCDC88A CCL8 SPMIP3 COQ10B C5AR1 CD79B MAP4K1 SERPINB4 LTB TAC1 CD36 CXCR3 POU2F2 IL2RB VAV1 IRF4 LCK TNFAIP6 C7 NAPSA HVCN1 CD300LF LRRN1 CASP1 MARCHF1 RPL23A TNFRSF14 CLCNKA GBP4 PM20D1 LILRA2 GIMAP4 PCSK6 SERPINB3 LY75 B4GALNT2 PLBD1 RPP25L DOCK2 SULT1E1 THY1 ADAMTS10 CLEC7A REL BAZ1A ELF4 LY75-CD302 SMIM22 PARVG LAG3 CD3E SLC15A3 SLAMF7 PRG2 NCKAP1L DNAJB9 CCDC92B UCP3 TEF KIF11 CCL7 CD4 KRT80 CASTOR1 GLIPR1 ITGB7 ABCC3 MFAP4 LY6G6D TACSTD2 HMGCS2 GIMAP1-GIMAP5 CXCR4 PHF11 SERPINA3 GBP2 UBD INO80B H2AJ TNFAIP3 ITGA4 KLRB1 MMP3 TNFRSF13C ZSWIM5 AIFM3 DCLK1 BFSP1 TRIM59 INPP4B CYFIP2 GZMK AIM2 HLA-DMB FZD10 ANKRD9 LILRB3 GPX2 ARHGAP45 DRC4 DAPL1 MSRB2 PAOX SLFN12L CCL15 RGS9 CPXM1 TNFRSF1B C3orf52 PPP1R16B SPIB RBM24 NR2F6 DUSP5 NR4A3 MAPK4 PIK3R5 MS4A6E TMEM191C UBALD1 FCGR2A SEMA3B CSF2RB FCGR1A KLRK1 CD84 ARHGAP25 P2RY10 PTPRC MDK HCK IGLL5 ADAMTS1 PCLAF IRGM TNFRSF19 CD300C CCR7 C16orf54 BBC3 APOC1 SLC20A1 INAVA GUCY2C CLEC2D GALNT5 LY9 IL6R PORCN AP1S2 NGEF ARL3

Column: mmc9.pdf-0-ANNEXIN
Caption: Supplementary data 9
Genes (9): PTPRC MIF PECAM1 CHDH SELL CD200 CRYGC CD48 SELPLG

Column: mmc9.pdf-0-Unnamed_0
Caption: Supplementary data 9
Genes (5): IL2 CD48 EGF CHDH APP
